Paper: PMC11371811
Gene lists read by software from the paper's tables and supplementary files (Rummagene). Names were converted to human gene symbols, whatever the organism studied; row order is not kept.

Column: 41598_2024_71617_MOESM1_ESM.xlsx-Page_1-Unnamed_3
Genes (41): ANO1, ARHGEF10L, CA1, CDH13, CDH23, CDH3, CDK14, CLNK, COG2, COL6A5, CPZ, DOK5, FAM110B, FOXN3, GINS1, GRAMD1B, IFITM10, IGF1R, IQSEC1, LOXL2, MAGI2, MBL2, OPCML, OR4C16, OR5A1, OR8K1, PANX1, PCMT1, PDE4DIP, PDYN, PEBP4, SDK1, SUPT3H, TPCN2, TSHZ2, TSHZ3, UBE2E2, WNT5A, WWOX, ZNF280B, ZNF281
